Gene lists read by software from the paper's tables and supplementary files (Rummagene). Names were converted to human gene symbols, whatever the organism studied; row order is not kept.

Genes (38): XPA, BRCA2, DDB2, FANCL, MSH2, RECQL4, WRN, ATM, FANCE, RAD51, ERCC6, FANCD2, MSH6, FANCC, ERCC8, BRCA1, BRIP1, ERCC2, NBN, MLH3, XPC, FANCM, FANCF, BLM, ERCC3, PMS1, ERCC5, POLH, PMS2, MUTYH, FANCG, FANCA, MRE11, MSH3, MLH1, ERCC4, LIG4, FANCB
Column: msn126.nxml--CTs
Caption: deleted in the germ line; this yielded a total of 74 tumor suppressor genes (**table 1**)  Classification of CT and GK Suppressor Genes, Listing RefSeq, EntrezGene, and Ensembl IdentifiersAPCAXIN2BMPR1ABUB1BCDC73CDH1EXT1MEN1NF1NF2PRKAR1APTCHPTENRB1SBDSSDHBSDHCSDHDSMAD4SMARCB1STK11SUFUTCF1TSC1TSC2TSHRVHLWT1CDK4CHEK2CYLDEXT2FHFLCNGPC3TP53

Genes (36): FLCN, AXIN2, VHL, PRKAR1A, APC, TSHR, CHEK2, BUB1B, RB1, HNF1A, SMARCB1, STK11, FH, TSC1, NF1, SBDS, EXT2, TP53, CYLD, GPC3, NF2, SDHD, WT1, CDK4, SMAD4, CDC73, PTCH1, SUFU, MEN1, TSC2, EXT1, CDH1, BMPR1A, SDHC, PTEN, SDHB
Column: msn126.nxml--GKs

Genes (74): BUB1B, FLCN, WT1, FANCB, WRN, MLH1, FANCD2, FANCG, SBDS, MEN1, NF2, RB1, BRCA1, PMS1, MSH2, AXIN2, SUFU, DDB2, ERCC8, LIG4, ERCC6, APC, MLH3, MSH6, GPC3, SMARCB1, MRE11, HNF1A, EXT1, SDHD, ERCC4, FANCM, TP53, NBN, ATM, ERCC2, BRCA2, BLM, EXT2, CDH1, PMS2, PRKAR1A, FH, PTCH1, ERCC3, CYLD, FANCE, XPC, MSH3, RECQL4, ERCC5, FANCF, TSC2, XPA, NF1, BMPR1A, RAD51, PTEN, STK11, TSHR, TSC1, MUTYH, BRIP1, FANCC, FANCA, SMAD4, SDHB, SDHC, FANCL, POLH, CDC73, VHL, CHEK2, CDK4
Column: msn126_mbe-08-0025-File010_msn126.xls-Sheet1-Name; msn126_mbe-08-0025-File011_msn126.xls-Sheet1-Gene
Caption: [Supplementary Data]

Paper: PMC2464741
